Paper: PMC6931223 (part 2 of 2)
Source: Rummagene, which extracts columns of genes from supplementary tables. Genes are given as human symbols even where the study used another organism, and not in the table's order.

Column: mmc11.xlsx-KSEA-kinase; mmc11.xlsx-Z-test-kinase; mmc11.xlsx-regression-kinase; mmc9.xlsx-Kinase-substrates_in_DGC-Kinase; mmc9.xlsx-coverage-kinases
Caption: lowest p value of OS according to the logrank test (Figure 3A, panel 3; **Table S11**)  Table S11. Nomination of Kinases as Potential Therapeutic Targets, Related to Figure 3
Genes (249): ACVR1, ACVR2B, AKT1, AKT2, AKT3, ARAF, ATM, ATR, AURKA, AURKB, BLVRA, BMP2K, BMPR1A, BMPR1B, BRAF, BRSK1, BRSK2, BUB1, CAMK1, CAMK1G, CAMK2A, CAMK2B, CAMK2D, CAMK2G, CAMK4, CAMKK1, CAMKK2, CDC42BPA, CDC7, CDK1, CDK14, CDK16, CDK18, CDK19, CDK2, CDK20, CDK3, CDK4, CDK5, CDK6, CDK7, CDK9, CDKL3, CDKL5, CHEK1, CHEK2, CHUK, CIT, CLK1, CLK2, CLK3, CLK4, CSNK1A1, CSNK1D, CSNK1E, CSNK1G1, CSNK1G2, CSNK2A1, CSNK2A2, DAPK1, DAPK2, DAPK3, DCLK1, DMPK, DYRK1A, DYRK1B, DYRK2, DYRK3, DYRK4, EEF2K, EIF2AK2, FAM20C, GRK2, GRK3, GRK4, GRK5, GRK6, GSK3A, GSK3B, GTF2F1, HIPK1, HIPK2, HIPK4, IKBKB, IKBKE, ILK, IRAK1, IRAK3, IRAK4, LATS1, LATS2, LIMK1, LIMK2, LMTK2, MAK, MAP2K1, MAP2K2, MAP2K3, MAP2K4, MAP2K6, MAP2K7, MAP3K10, MAP3K11, MAP3K19, MAP3K2, MAP3K5, MAP3K6, MAP3K7, MAP3K8, MAP4K2, MAP4K3, MAP4K5, MAPK1, MAPK10, MAPK11, MAPK12, MAPK13, MAPK14, MAPK15, MAPK3, MAPK6, MAPK7, MAPK8, MAPK9, MAPKAPK2, MAPKAPK3, MAPKAPK5, MARK2, MARK3, MAST2, MASTL, MELK, MKNK1, MKNK2, MOS, MST1, MTOR, MYLK, MYO3A, NEK2, NEK3, NEK4, NEK6, NEK9, NLK, NRBP2, NRK, NUAK1, NUAK2, OXSR1, PAK1, PAK2, PAK3, PAK4, PAK6, PASK, PBK, PDPK1, PIK3C3, PIK3CG, PIK3R4, PIM1, PIM2, PIM3, PINK1, PKM, PKMYT1, PKN1, PKN2, PLK1, PLK2, PLK3, PLK4, PNCK, PRKAA1, PRKAA2, PRKACA, PRKCA, PRKCB, PRKCD, PRKCE, PRKCG, PRKCH, PRKCI, PRKCQ, PRKCZ, PRKD1, PRKD2, PRKD3, PRKDC, PRKG1, PRKG2, PRP4K, PXK, RAF1, RIPK2, ROCK1, ROCK2, RPS6KA1, RPS6KA2, RPS6KA3, RPS6KA4, RPS6KA5, RPS6KB1, RPS6KB2, RSKR, SCYL1, SCYL2, SERPINA2, SGK1, SGK3, SIK1, SIK2, SNRK, SRPK1, SRPK2, STK11, STK16, STK17A, STK24, STK3, STK33, STK38, STK38L, STK39, STK4, STK40, STYK1, TAF1, TAOK1, TBK1, TESK1, TESK2, TGFBR1, TGFBR2, TNNI3K, TRIB2, TRIB3, TRPM7, TTBK1, TTK, UHMK1, ULK1, ULK3, VRK1, WEE1, WNK1, WNK2, WNK4

Column: mmc11.xlsx-profiling-kinase
Caption: lowest p value of OS according to the logrank test (Figure 3A, panel 3; **Table S11**)  Table S11. Nomination of Kinases as Potential Therapeutic Targets, Related to Figure 3
Genes (313): AAK1, ABL1, ACVR1, ACVRL1, ADCK1, ADCK5, AKT1, AKT2, AKT3, ALPK1, ARAF, ATM, ATR, AURKA, AURKB, AXL, BAZ1B, BCKDK, BCR, BLVRA, BMP2K, BMPR2, BRAF, BRD2, BRD3, BRD4, BRSK2, BTK, BUB1, BUB1B, CAMK1, CAMK1D, CAMK2D, CAMK2G, CAMK4, CAMKK2, CASK, CDC42BPA, CDC42BPB, CDC42BPG, CDK1, CDK12, CDK13, CDK16, CDK18, CDK19, CDK2, CDK4, CDK5, CDK6, CDK7, CDK9, CERT1, CHEK1, CHEK2, CHUK, CIT, CLK1, CLK2, CLK3, COQ8B, CSF1R, CSK, CSNK1A1, CSNK1D, CSNK1E, CSNK1G1, CSNK1G3, CSNK2A1, CSNK2A2, CSNK2B, DAPK1, DAPK2, DAPK3, DCLK1, DDR1, DDR2, DMPK, DYRK1A, DYRK1B, EGFR, EIF2AK2, EIF2AK3, EIF2AK4, EPHA1, EPHA2, EPHA4, EPHB2, EPHB3, EPHB4, ERBB2, ERBB3, ERN2, FAM20C, FER, FES, FGFR2, FGR, FLT1, FRK, FYN, GAK, GRK2, GRK3, GRK5, GRK6, GSK3A, GSK3B, GTF2F1, GUCY2C, HCK, HSPA5, HSPB8, IGF1R, IKBKB, IKBKE, ILK, INSR, IRAK1, IRAK3, IRAK4, JAK1, JAK2, KALRN, KIT, KSR1, LATS1, LCK, LIMK2, LMTK2, LRRK1, LRRK2, LYN, MAP2K1, MAP2K2, MAP2K3, MAP2K4, MAP2K6, MAP2K7, MAP3K1, MAP3K11, MAP3K2, MAP3K20, MAP3K3, MAP3K4, MAP3K5, MAP3K6, MAP3K7, MAP4K1, MAP4K2, MAP4K3, MAP4K4, MAP4K5, MAPK1, MAPK11, MAPK12, MAPK13, MAPK14, MAPK3, MAPK7, MAPK8, MAPK9, MAPKAPK2, MAPKAPK3, MAPKAPK5, MARK2, MARK3, MAST3, MASTL, MELK, MINK1, MKNK1, MLKL, MST1, MST1R, MTOR, MYLK, NEK1, NEK3, NEK4, NEK6, NEK7, NEK9, NME1, NRBP1, NRBP2, OXSR1, PAK1, PAK2, PAK4, PASK, PBK, PDGFRA, PDGFRB, PDK1, PDK2, PDK3, PDK4, PDPK1, PGK1, PHKA1, PHKB, PHKG2, PIK3C3, PIK3CA, PIK3CB, PIK3CD, PIK3CG, PIK3R4, PIKFYVE, PKM, PKN1, PKN2, PLK1, PRKAA1, PRKAA2, PRKAB1, PRKACA, PRKACB, PRKCA, PRKCB, PRKCD, PRKCG, PRKCH, PRKCI, PRKCZ, PRKD1, PRKD2, PRKDC, PRKG1, PRP4K, PTK2, PTK2B, PTK6, PTK7, PXK, RAF1, RIOK1, RIOK2, RIOK3, RIPK1, RIPK2, RIPK3, RIPK4, RNASEL, ROCK1, ROCK2, ROR1, ROR2, RPS6KA1, RPS6KA3, RPS6KA4, RPS6KA5, RPS6KB1, RPS6KB2, RPS6KC1, SCYL1, SCYL2, SCYL3, SGK1, SGK2, SIK2, SLK, SMG1, SNRK, SRC, SRPK1, SRPK2, STK10, STK17B, STK24, STK25, STK3, STK31, STK32C, STK38, STK38L, STK39, STK4, SYK, TAF1, TAOK1, TAOK2, TAOK3, TBK1, TGFBR1, TGFBR2, TGM2, TLK1, TLK2, TNIK, TNK1, TP53RK, TRIM24, TRIM28, TRIM33, TRIO, TRPM7, TRRAP, TTK, TTN, TYK2, ULK3, VRK1, VRK2, VRK3, WEE1, WNK1, WNK2, WNK3, WNK4, YES1, ZAP70

Column: mmc9.xlsx-Kinase-substrates-Kinase
Caption: contained 3,321 substrates and 250 kinases to find activated kinases from the measured substrates (**Table S9**)  Table S9. Kinase-Substrate Relationships from Public Databases, Related to Figure 3
Genes (441): AAK1, ABL1, ABL2, ACVR1, ACVR1B, ACVR2B, ACVRL1, AKT1, AKT2, AKT3, ALK, ARAF, ATM, ATR, AURKA, AURKB, AURKC, AXL, BCKDK, BCR, BLK, BLVRA, BMP2K, BMPR1A, BMPR1B, BMPR2, BMX, BRAF, BRD4, BRSK1, BRSK2, BTK, BUB1, CAMK1, CAMK1D, CAMK1G, CAMK2A, CAMK2B, CAMK2D, CAMK2G, CAMK4, CAMKK1, CAMKK2, CASK, CDC42BPA, CDC42BPB, CDC42BPG, CDC7, CDK1, CDK10, CDK11A, CDK11B, CDK12, CDK13, CDK14, CDK15, CDK16, CDK18, CDK19, CDK2, CDK20, CDK3, CDK4, CDK5, CDK6, CDK7, CDK8, CDK9, CDKL3, CDKL5, CERT1, CHEK1, CHEK2, CHUK, CILK1, CIT, CLK1, CLK2, CLK3, CLK4, CSF1R, CSK, CSNK1A1, CSNK1A1L, CSNK1D, CSNK1E, CSNK1G1, CSNK1G2, CSNK2A1, CSNK2A2, CSNK2B, DAPK1, DAPK2, DAPK3, DCAF1, DCLK1, DDR1, DDR2, DMPK, DYRK1A, DYRK1B, DYRK2, DYRK3, DYRK4, EEF2K, EGFR, EIF2AK1, EIF2AK2, EIF2AK3, EIF2AK4, ENPP3, EPHA1, EPHA2, EPHA3, EPHA4, EPHA5, EPHA6, EPHA7, EPHA8, EPHB1, EPHB2, EPHB3, ERBB2, ERBB4, ERN1, FAM20C, FASTK, FER, FES, FGFR1, FGFR2, FGFR3, FGFR4, FGR, FLT1, FLT3, FLT4, FRK, FYN, GRK1, GRK2, GRK3, GRK4, GRK5, GRK6, GRK7, GSK3A, GSK3B, GTF2F1, HASPIN, HCK, HIPK1, HIPK2, HIPK3, HIPK4, HSPA5, IGF1R, IKBKB, IKBKE, ILK, INSR, INSRR, IRAK1, IRAK3, IRAK4, ITK, JAK1, JAK2, JAK3, KDR, KIT, KSR1, KSR2, LATS1, LATS2, LCK, LIMK1, LIMK2, LMTK2, LRRK1, LRRK2, LTK, LYN, MAK, MAP2K1, MAP2K2, MAP2K3, MAP2K4, MAP2K5, MAP2K6, MAP2K7, MAP3K1, MAP3K10, MAP3K11, MAP3K12, MAP3K13, MAP3K14, MAP3K19, MAP3K2, MAP3K20, MAP3K21, MAP3K3, MAP3K4, MAP3K5, MAP3K6, MAP3K7, MAP3K8, MAP3K9, MAP4K1, MAP4K2, MAP4K3, MAP4K4, MAP4K5, MAPK1, MAPK10, MAPK11, MAPK12, MAPK13, MAPK14, MAPK15, MAPK3, MAPK4, MAPK6, MAPK7, MAPK8, MAPK9, MAPKAPK2, MAPKAPK3, MAPKAPK5, MARK1, MARK2, MARK3, MARK4, MAST1, MAST2, MASTL, MATK, MELK, MERTK, MET, MINK1, MKNK1, MKNK2, MOK, MOS, MST1, MST1R, MTOR, MUSK, MYLK, MYLK2, MYO3A, NEK1, NEK11, NEK2, NEK3, NEK4, NEK6, NEK7, NEK8, NEK9, NIM1K, NLK, NME1, NME2, NPR2, NRBP1, NRBP2, NRK, NTRK1, NTRK2, NTRK3, NUAK1, NUAK2, OXSR1, PAK1, PAK2, PAK3, PAK4, PAK5, PAK6, PASK, PBK, PDGFRA, PDGFRB, PDIK1L, PDK1, PDK2, PDK3, PDK4, PDPK1, PGK1, PHKA1, PHKB, PIK3C3, PIK3CA, PIK3CG, PIK3R4, PIKFYVE, PIM1, PIM2, PIM3, PINK1, PKDCC, PKM, PKMYT1, PKN1, PKN2, PKN3, PLK1, PLK2, PLK3, PLK4, PNCK, PRKAA1, PRKAA2, PRKAB1, PRKACA, PRKACB, PRKACG, PRKCA, PRKCB, PRKCD, PRKCE, PRKCG, PRKCH, PRKCI, PRKCQ, PRKCZ, PRKD1, PRKD2, PRKD3, PRKDC, PRKG1, PRKG2, PRKX, PRP4K, PSKH1, PTK2, PTK2B, PTK6, PXK, RAF1, RET, RIOK1, RIOK3, RIPK1, RIPK2, RIPK3, ROCK1, ROCK2, ROR1, ROR2, ROS1, RPS6KA1, RPS6KA2, RPS6KA3, RPS6KA4, RPS6KA5, RPS6KB1, RPS6KB2, RSKR, RYK, SCYL1, SCYL2, SCYL3, SERPINA2, SGK1, SGK2, SGK3, SIK1, SIK2, SLK, SMG1, SNRK, SRC, SRMS, SRPK1, SRPK2, STK10, STK11, STK16, STK17A, STK24, STK25, STK26, STK3, STK33, STK36, STK38, STK38L, STK39, STK4, STK40, STYK1, SYK, TAF1, TAOK1, TBK1, TEC, TEK, TESK1, TESK2, TGFBR1, TGFBR2, TGM2, TIE1, TLK1, TLK2, TNIK, TNK2, TNNI3K, TP53RK, TRIB2, TRIB3, TRPM6, TRPM7, TSSK1B, TSSK2, TSSK4, TTBK1, TTBK2, TTK, TXK, TYK2, TYRO3, UHMK1, ULK1, ULK2, ULK3, VRK1, VRK2, VRK3, WEE1, WEE2, WNK1, WNK2, WNK3, WNK4, YES1, ZAP70

Column: mmc9.xlsx-Kinase-substrates_in_DGC-Subtrate
Caption: contained 3,321 substrates and 250 kinases to find activated kinases from the measured substrates (**Table S9**)  Table S9. Kinase-Substrate Relationships from Public Databases, Related to Figure 3
Genes (841): AAK1, ABCF1, ABI2, ACACA, ACLY, ACTB, ACTG1, ADD1, ADD2, ADD3, AGAP2, AGO2, AHNAK, AHSG, AIMP1, AJUBA, AKIRIN2, AKT1, AKT1S1, ALB, ALKBH5, ANAPC1, ANAPC4, ANXA2, APOA2, APOB, APOE, AQP2, ARFIP1, ARHGAP35, ARHGAP5, ARHGDIA, ARHGEF11, ARHGEF17, ARHGEF2, ARHGEF6, ARID1A, ARID3A, ARID4A, ARMCX3, ARPP19, ASAP2, ATF2, ATF7, ATG9A, ATM, ATN1, ATP2B1, ATP5F1C, ATR, ATXN1, ATXN2L, BABAM1, BAD, BAG3, BAG6, BAIAP2, BAZ1B, BAZ2A, BCAM, BCL2L11, BCL6, BCLAF1, BDKRB2, BIRC6, BLVRA, BOD1L1, BPTF, BRAF, BRD2, BRD9, BUB1B, C2CD5, C3, C5AR1, C9orf40, CAAP1, CAD, CALD1, CALU, CAMKK1, CAMKK2, CAMSAP1, CANX, CARHSP1, CARTPT, CAV2, CBL, CBX3, CBY1, CC2D1A, CCDC6, CCND2, CCNE1, CCNK, CCNL2, CCNO, CCNY, CCR5, CD2BP2, CD5, CDC23, CDCA5, CDK1, CDK12, CDK13, CDK16, CDK2, CDK7, CDK9, CDKN1B, CEBPB, CEP170, CEP55, CEP76, CERS4, CERS5, CERS6, CFL1, CFTR, CHAF1B, CHD3, CHD4, CHEK1, CHEK2, CHGB, CHRDL2, CIC, CKAP4, CLASP2, CLASRP, CLDN4, CLDN7, CLIP1, CLK2, CLK3, CLNS1A, CLOCK, CNOT12, CREB1, CRIP2, CRK, CRTC1, CRTC2, CRTC3, CRYAB, CSDC2, CSNK1E, CSNK2B, CSTF2T, CTDP1, CTNNA1, CTNNB1, CTNND1, CTPS1, CTPS2, CTTN, CTTNBP2NL, DAP, DBN1, DBNL, DCK, DCP1A, DCX, DDX10, DDX17, DDX19B, DDX39A, DDX54, DEK, DEPTOR, DES, DGCR8, DMAP1, DNAJB1, DNAJC5, DNM1, DNM2, DNMT1, DPF2, DPYSL2, DPYSL3, DSN1, DST, DUT, DYNC1I2, DYRK1A, DYRK2, ECM2, ECT2, EDC3, EEF1B2, EEF1D, EEF2, EEF2K, EFHD2, EGFR, EIF2S2, EIF3C, EIF3F, EIF4B, EIF4EBP1, EIF4EBP2, EIF4ENIF1, EIF4G3, EIF5, EIF5B, ELAVL1, ELF3, ELL, EMD, EML3, ENSA, EP300, EP400, EPB41L3, EPHA2, EPRS1, EPS15, ERF, ERRFI1, ETS1, ETV6, EVA1A, EXOC7, EYA3, EZH2, F11R, FARSA, FBLN1, FBN1, FBXO4, FBXO6, FCER1G, FGA, FIP1L1, FLNA, FLNB, FLNC, FNBP4, FOXF1, FOXK1, FOXK2, FOXO1, FOXO3, FRY, FSCN1, FSTL1, FTSJ3, FYB1, FYN, G3BP1, GATA6, GBF1, GCFC2, GFPT1, GIGYF2, GINS2, GOLGA4, GOLM1, GORASP2, GPHN, GPN1, GPS1, GRK6, GSK3A, GSK3B, GSTP1, GTF2F1, GTF2I, GTPBP4, GYS1, H1-10, H1-2, H1-3, H1-4, H1-5, H2BC14, HBP1, HDAC1, HDAC2, HDAC3, HDAC4, HDAC7, HDLBP, HECW2, HEXIM1, HIRIP3, HJURP, HLA-A, HLCS, HMGA1, HMGA2, HMGCS1, HMGN1, HNF1A, HNRNPA2B1, HNRNPC, HNRNPD, HNRNPH1, HNRNPH2, HNRNPK, HNRNPU, HRC, HSD17B4, HSF1, HSP90AA1, HSP90AB1, HSPB1, HSPB6, HTATSF1, HTT, HUWE1, IGF2R, IGFBP1, IGFBP3, IL16, ILF3, INCENP, IQGAP1, IRF3, IRS1, ITGA4, ITGB1, ITGB2, ITGB4, ITIH2, IWS1, JUN, JUNB, KANK1, KAT7, KDM1A, KDM2A, KHDRBS1, KHSRP, KIF11, KIF13B, KIF3A, KLC1, KLC2, KLF3, KMT2C, KNG1, KPNA4, KRI1, KRT18, KRT20, KRT8, KTN1, L1CAM, L3MBTL3, LAMB1, LARP1, LARP7, LASP1, LATS1, LBR, LCP1, LEO1, LIG1, LIG3, LIMA1, LIPE, LMNA, LMNB1, LMNB2, LRCH3, LRP1, LRRK2, LRWD1, LSP1, LTB4R, LTBP1, LUZP1, MAF1, MAK16, MAP1B, MAP2, MAP2K2, MAP2K4, MAP2K6, MAP2K7, MAP3K3, MAP4, MAP4K2, MAPK1, MAPK13, MAPK14, MAPK3, MAPK6, MAPK8IP3, MAPKAP1, MAPRE1, MAPT, MARCKS, MARCKSL1, MARK2, MARK3, MARK4, MATR3, MAX, MCM2, MCM3, MCM7, MDC1, MDM4, MED1, MEF2A, MEF2C, MEFV, METTL1, MFAP1, MIA3, MICALL1, MIDEAS, MISP, MKI67, MME, MOB1A, MOB1B, MPHOSPH10, MPRIP, MRTFA, MSH6, MSL3, MTA1, MTA2, MTOR, MYC, MYH10, MYL12A, MYL9, NAP1L4, NASP, NBN, NCAPG, NCBP1, NCBP2, NCF1, NCOA1, NCOA2, NCOA3, NDC80, NDE1, NDRG1, NDRG2, NEDD4L, NEK7, NELFE, NFATC1, NFATC2, NFATC3, NFATC4, NFKB1, NFKB2, NHERF1, NIBAN1, NME1, NME2, NOC2L, NOLC1, NOP2, NOS3, NPAT, NPM1, NR3C1, NRBP1, NRF1, NSFL1C, NSMCE4A, NUCB1, NUCKS1, NUCLEOLIN, NUDC, NUFIP2, NUMA1, NUP107, NUP133, NUP153, NUP35, NUP98, OGFR, OPTN, ORC2, OSBP, OSBPL11, OSTF1, OTUB1, OTUD7B, OXSR1, PABIR1, PAF1, PAICS, PAK1, PAK4, PAK6, PALLD, PARD3, PARN, PATL1, PAWR, PAXBP1, PBRM1, PCBP2, PCM1, PCSK9, PDAP1, PDCD5, PDCD6IP, PDCL, PDE3A, PDE4C, PDE4D, PDLIM5, PDS5B, PDX1, PEBP1, PER1, PFKFB2, PGAM1, PGM1, PHAX, PHB2, PHF2, PHF6, PHGDH, PI4KB, PIAS1, PIK3C2A, PIK3R1, PIKFYVE, PITPNM1, PKD2, PKM, PKN1, PKN2, PLCG1, PLD1, PLEC, PLN, PML, PNKP, POLD3, POLR1A, POLR2A, PPP1R12C, PPP1R13L, PPP1R1A, PPP1R2, PPP1R35, PPP1R7, PPP2CA, PPP2R5A, PPP2R5D, PRCC, PRKAA1, PRKAA2, PRKAB1, PRKACB, PRKAR1A, PRKAR2B, PRKCA, PRKCB, PRKCD, PRKCQ, PRKD1, PRKD3, PRKDC, PRMT6, PROSER2, PRPF31, PRPF38A, PSEN2, PSIP1, PSMD11, PSMD2, PSPC1, PTBP1, PTEN, PTGES3, PTK2, PTPN1, PTPN11, PTPN12, PTPN2, PTPRA, PTPRC, PTS, PUM1, PURB, PXN, RAB11FIP2, RABEP1, RAC1, RACGAP1, RAD50, RAF1, RALGAPA2, RAMAC, RANBP2, RANBP3, RAP1GAP, RAPGEF2, RB1, RBBP8, RBL1, RBL2, RBM10, RBM14, RBM17, RBM33, RCSD1, REM1, REPS2, RFX1, RGCC, RGS14, RGS19, RIF1, RIN1, RIOK2, RIPK2, RNF113A, RNF20, RNH1, RPL27, RPLP0, RPLP1, RPRD1B, RPRD2, RPS3, RPS6, RPS6KA1, RPS6KA3, RPS6KA4, RPS6KA5, RPTOR, RRAGC, RRAS, RRAS2, RRM2, RRN3, RRP12, RSF1, RTF1, RTN4, RUNX1, SAFB2, SAMHD1, SCML2, SCRIB, SEC16A, SENP2, SERBP1, SERPINA1, SERPINC1, SETDB1, SF1, SF3A1, SF3B1, SF3B2, SFPQ, SH2B1, SH2D3C, SH3BP2, SH3RF1, SHC1, SIK2, SIK3, SIN3A, SIRT1, SIRT2, SKP2, SLAIN2, SLC12A2, SLC12A7, SLC4A1AP, SLC4A4, SLC9A1, SMARCA4, SMARCA5, SMARCAD1, SMARCC2, SMC1A, SMC3, SMCR8, SMTN, SNAPIN, SNIP1, SNRK, SNRNP70, SNTA1, SNW1, SORBS3, SOS1, SP1, SP100, SPDL1, SPIN1, SPN, SPOCK2, SPP1, SPR, SPTBN1, SQSTM1, SRC, SRF, SRPK1, SRRM1, SRRM2, SRSF1, SRSF10, SRSF11, SRSF2, SRSF4, SRSF6, SRSF9, SSB, SSH1, SSR1, SSRP1, STAG2, STARD10, STAT1, STAT3, STAT5A, STIM1, STIM2, STK11, STK39, STMN1, STUB1, STX1A, SUB1, SUDS3, SUFU, SUN2, SUPT5H, SUPT6H, SUZ12, SVIL, SYK, SYNPO2, TAB2, TAB3, TAF7, TAGLN2, TAOK3, TAX1BP1, TBC1D1, TBC1D22A, TBC1D4, TBXA2R, TCF3, TCOF1, TERF2, TERF2IP, TFEB, TFPT, TGFB1I1, TGM2, TGOLN2, THOC5, THRAP3, TIAM1, TINF2, TLE1, TLN1, TMPO, TNC, TNFAIP1, TNIP1, TOP1, TOP2A, TOR1AIP1, TP53BP1, TPD52, TPPP, TPR, TPX2, TRA2A, TRAF4, TRIM16, TRIM28, TRIP10, TRPM7, TSC2, TSC22D3, TSC22D4, TSLIG2, UBA1, UBA52, UBAP2L, UBE2O, UBR5, UBXN1, ULK1, ULK3, UNG, URI1, USP1, USP10, USP24, USP7, UTP14A, UTP18, UTRN, VASP, VCAN, VCP, VCPIP1, VDAC2, VGF, VGLL4, VIM, VTN, WDR62, WFS1, WNK1, WWC1, WWTR1, XPO1, XRCC1, XRCC4, XRCC6, YAP1, YBX1, YWHAE, ZBTB44, ZC3H11A, ZC3H13, ZC3H18, ZC3HC1, ZCCHC8, ZFP36, ZFP36L1, ZMYM2, ZMYM3, ZRANB2, ZYX

Column: mmc14.xlsx-Table_S14-Unnamed_9
Caption: gene ontology (GO) analysis and kinase enrichment (see Methods) were performed for the modules (**Table S14**)  Table S14. Pathways and Kinases that Are Enriched with Coexpression Phosphorylation Sites, Related to Figure 4
Genes (22): AKT1, CAMK2A, CDC7, CSNK2A1, CSNK2A2, FAM20C, NEK3, PAK4, PIM1, PRKACA, PRKCA, PRKCD, PRKCE, PRKCI, PRKCQ, PRKD1, RAF1, ROCK1, RPS6KA1, RPS6KA3, RPS6KB1, SGK1
